Paper: PMC6986036
Gene lists read by software from the paper's tables and supplementary files (Rummagene). Names were converted to human gene symbols, whatever the organism studied; row order is not kept.

Column: 12935_2020_1113_MOESM2_ESM.xlsx-TableS3-Table_S2_Differentially_expressed_genes_DEGs_with_an_adjusted_p-value_0_05_and_absolute_log2_fold_change_FC_4
Caption: the clusters of tumor group were independent of normal group without obvious intersection (Fig. **2**)  Additional file 2: Table S2. Differentially expressed genes (DEGs) with an adjusted p-value < 0.05 and absolute log2 fold change (FC) > 4
Genes (396): HMGCS2 SLC13A2 SLC9A3 ESRP1 RALYL SLC2A12 SLC60A1 HPD OXGR1 PIGR STAP1 C7 TRPV5 ENPP6 TDRD5 MUC12 KCNJ10 OLFM3 SLC4A9 GALNT17 KNG1 MT1H ALDOB TUBAL3 CDKN2A ANKRD34B FOXI1 PLA2G7 SUSD4 CA9 LYPD6B CLDN16 NR0B2 TCF24 CKMT1B SLC12A3 FLRT1 PRR35 RPS6KA6 HTRA4 GATA3 SLC26A7 ROS1 EGF RAB42 CLDN19 TRPV6 PLPPR5 SLC5A2 FAM167A AGR2 KLK1 HSF4 MCHR1 SLC7A13 HILPDA CHRDL1 RPRM RASSF10 KLHL14 SVOPL LRP1B NPHS2 ABCA4 FAM3B OLFM4 FRG2C AQP6 S100A2 GRIK5 DIO1 CNTN3 KBTBD12 CRISP2 PADI1 HRG CNTN1 RHBG GRIK3 MRAP2 BIRC7 EHF TMEM238L CDCA2 HAPLN1 HTR6 UMOD PCP4 PPP1R1B CYP2J2 CRHBP CHL1 COL4A6 SLC22A8 INPP5J ANGPTL4 SERPINA5 PTPRN WNT9B C16orf89 TNNT2 GAL3ST3 GADL1 IL20RB ATP6V1G3 SIM2 ASPNAT SYT7 FXYD4 FOXJ1 IRX2 ESRRG CHGB TMPRSS2 HSD11B2 RIMBP2 FAM169A SLC38A3 AQP2 FABP1 SLC36A2 ADAMDEC1 GRM1 SEMG2 IYD PTHLH NPHS1 COXFA4L2 KCNJ13 SSTR5 ATP12A HEPACAM2 ACOT12 FABP7 SCN7A PAK6 ANKRD2 SMIM5 TAGLN3 LRRC52 FABP6 LMX1B LSAMP LHX1 MFSD6L TREM2 FRMD7 LRRC2 LIPH TPPP2 PRR15L VWA5B1 KLK7 FOXI2 NUPR2 SCN2B PLG ADH1C EDDM3A MAL DCN TEX11 KCTD8 C4orf54 PCDHB1 ITLN1 RUFY4 AHNAK2 RASL11B DPP10 ENPP3 DNAH11 COL26A1 ALB SPAG4 ESRRB KLK6 FGF9 SYT10 PCDH9 FOXA3 ELF5 TNFSF9 CEL RAB25 NELL1 ADAM18 CPNE6 NXPH4 C5orf46 HELT CA10 PAPPA2 KSR2 PIK3C2G SCNN1G TNFAIP6 PROM2 WNT7A MYEOV DUSP9 TFCP2L1 TRPA1 TCEAL2 SRARP SALL3 CLCNKA SOX11 GPC5 PRR15 PVALB CR2 SDS SIM1 ATP6V0D2 NRK CLCNKB SLC12A1 CLDN8 OR2A4 TJP3 MYO3B SOSTDC1 SCNN1A KCNK9 TMEM61 KISS1R HPCAL4 VTCN1 OVOL2 CXCL13 TNNI1 SIGLEC8 RHCG PAK5 TMEM213 SACK1B BMP7 ANO5 MOGAT2 KCNJ1 MAP3K15 WNK4 MCCD1 MAB21L4 OVCH2 MUC15 CASR CTXN3 SOWAHA INSRR GABRD CYP2B6 GPR15LG TYRP1 HS3ST2 NPTX2 GABRA2 SIAH3 C3 BMPR1B SLC13A3 FMN2 DPP6 FBN3 F11 GUCA2B KLRG2 CYP17A1 CCBE1 VSIG1 SLC24A2 STC2 GGT6 ADGRF1 CCL18 VGLL1 CALB1 ODAM SMIM22 FGFBP1 BSND APOC1 SH3GL2 SIX4 CYP1A1 IRX1 SLC14A2 FREM1 TSPAN8 TMEM207 TTPA ITGAD SMIM43 NEXMIF FGF10 TFAP2B GCGR DIRAS1 NXPH2 TMEM52B SLC9A4 POU3F4 SLC6A3 PPP1R1A ERBB4 GP2 DMRT2 ADH1B TAC1 CALCA EGLN3 PNCK EPN3 CFAP74 TACSTD2 DPEP1 MAPK4 SFRP1 CFAP95 IDO1 SCNN1B ERVMER34-1 XPNPEP2 SLC34A1 WNT7B RANBP3L CRIPTO UGT2A1 NNMT ADAMTS19 LOC102723475 UNCX COL23A1 C1orf116 CD70 CWH43 GUCA1C TDRD1 SLC30A2 CALML3 ALDH3B2 HMX2 ACP3 NOS1 APELA ATP2B3 GPC3 MT1G PROX1 TNNC1 INHBB SLC4A1 PRSS22 TMPRSS4 PLA2G4F ALOX15B NTNG1 TMEM45B GRHL2 PLPPR1 CHP2 LAD1 CRABP1 HS6ST2 HCRTR2 HOXB9 DNER B4GALNT2 PPDPFL CYP4F2 SERPINA4 EPB41L4B SPTBN2 SOST ATP6V0A4 PLPP4 FER1L6 PRDM16 ASB15 DDN SLC9A2 TTR L1CAM RBBP8NL PCARE FOLR3 AQP5 SLC30A8 CDC50B ATP6V1B1 NDNF DOC2A SCN2A PTGER1 BRINP3
